Paper: PMC4392874
Gene lists read by software from the paper's tables and supplementary files (Rummagene). Names were converted to human gene symbols, whatever the organism studied; row order is not kept.

Column: 13075_2015_590_MOESM3_ESM.xlsx-Up-regulated_DE_genes-Gene_symbol
Genes (770): PPP2R2D, PIP4K2A, RNPC3, CD55, ROCK1, WSB1, DOCK8, PATJ, MMD, TRIM58, CTSB, SLC44A1, DHTKD1, HIP1, ZCCHC2, SPECC1, EPHA4, SYTL2, RTL10, TRAF3IP3, LENG8, GFI1B, TUT7, ZFYVE16, VGLL4, MS4A6A, CALML4, SPIN3, DYNLT2B, SRGAP2C, HVCN1, ILF3, SLC2A14, AGTRAP, NLRP12, RRAS, FUT4, HBM, NAA38, ACBD5, EDEM3, SLFN5, JMY, GGNBP2, DNASE1, TTI1, LST1, ZBTB10, COL1A1, FAM13A, RSPRY1, SCAMP1, GIMAP6, CLEC12A, SLC25A37, N4BP2L2, TOMM40L, ITGB5, MSTO1, ZNF148, ZBED6, ZNF721, CEP152, PTPRC, EFHD2, ANAPC5, PRPF6, ARMCX4, RALBP1, NPL, GJB6, HLA-DPA1, CEACAM1, HABP4, ACKR3, TAMALIN, PDE5A, WDR91, RNF166, AGFG2, NRROS, USP46, ARAP2, LDAF1, CYCS, RGS16, WDR27, ITGB2, RAPGEF6, JMJD6, SMARCAD1, ZC3H12C, HSP90B1, MINK1, NFIC, TRABD, BRD4, SORT1, CFAP68, CALD1, RAB39B, PLXNC1, GUCY1B1, AFDN, AGPAT4, KCNE3, POLR1F, HSPH1, PAK2, ZBTB18, TIFA, ARSD, SUSD3, FBXL20, VPS35, BLVRA, RBAK, SYNJ2, METAP1D, NSG1, CEP78, CD93, CLEC7A, PFKFB4, CAPZA1, SERPINB1, ATXN1, EPPK1, APPL1, SOCS1, AKAP10, KIR3DL3, UROD, GCLM, CDC37L1, CNPY3, WASF3, EIF4G3, QSOX1, VMP1, PBX4, HNRNPA2B1, H2AC6, ANKHD1, KCTD12, TCF4, CD300LF, TBCB, LILRB1, SYK, CUL4A, TLE1, SZRD1, TPR, FAAP100, MAP4, MRPS12, MAPK1, LONRF1, TTC9, ZNF24, CALHM2, NOLC1, TMEM40, KLHDC10, C5orf24, PRKACB, RABGAP1L, TMEM97, NPC1, AP3B1, CDKN1C, ETS1, ATG16L2, NUCKS1, CAPRIN1, ASCL2, OPA1, INSR, ZNF280B, SRRM2, UBN2, RTKN2, OAS3, KIDINS220, ATXN7L3B, SRGAP2, SEC14L1, SHTN1, ELF1, HIPK2, RBM11, KIFC2, AP3D1, WLS, GANAB, PCBP2, MED13L, MOB1A, MAP3K20, TRIP11, KRABD5, NEK1, ARL13B, FXR1, OCLN, SYNCRIP, TYMS, TAMM41, KPNA5, SBF2, SELENOI, MYO1G, IGF2R, KIFBP, SFSWAP, VPS50, SFMBT1, RSBN1L, VHL, GK5, RGS1, SMARCA2, MMP28, CLEC4F, IFNAR1, SLAMF7, MEGF9, CELF2, TRAT1, DDX60L, SECISBP2L, NCLN, VSTM1, PRDX2, CFAP70, SLC11A1, FOXO3, COPRS, NR1D2, TNFRSF4, PECAM1, PRORP, DOT1L, AHNAK, IGF1R, RPS27, NUP35, TOP1, ARRB1, CD3D, PDK1, WDFY4, ZG16B, UBASH3B, LRRFIP1, SFPQ, THAP6, CD24, ITPRIPL2, YY1AP1, PRAM1, RBBP4, MTMR6, B3GNT7, PTBP3, VEGFA, FKBP15, PHACTR2, FAM3C, ENPP4, PLK3, BTG3, CSTF3, BRWD3, HOMER3, RHOB, RTCA, TFB1M, PDCD5, CCSER2, PTGS2, RAB3D, ZBTB38, LPIN1, AP2B1, IQGAP1, ADAM17, RAB30, NCAM1, KRT72, LZIC, XIAP, SOWAHC, IMMP1L, ZNF493, MPHOSPH8, MRPS16, WDR26, LUZP1, DIDO1, ACER3, SSBP1, PRKCB, PRF1, ALKBH8, SNRPN, AHRR, TEX30, BRD7, BBIP1, RBM43, TBC1D1, ZNF428, RAB3IP, TCAIM, EIF4G1, RHBDD2, CMTM7, PTP4A2, URGCP, THBS1, RALGPS2, MICAL2, TMED5, KDM6B, FRMD3, IVNS1ABP, MEF2A, ATP13A3, PSPC1, RPUSD3, MICU3, PRDM15, DENND4C, SH3BGRL2, TP53INP2, ING5, USP45, RRAS2, LSM4, PHLDB3, NSUN6, LRCH3, MTX3, GLS, BCL11B, TMCC1, OGT, ANAPC7, FAF2, MICAL3, CBL, NT5C2, PBX2, PPFIA1, TMEM45B, CLIP1, CD7, PIP4K2B, DYRK2, BRWD1, IBA57, HBB, SMIM11, CD59, CREM, CREBZF, RELCH, CEP41, APOL6, MIDEAS, TRIM11, ERAP1, RAB27B, YTHDC1, PCM1, RUBCNL, ZBED1, ZNF273, UBR3, PER1, SRPRA, HEATR5A, SLC16A6, FHL1, IQSEC1, WNK1, LDLRAD4, MAP4K4, RPL10, UBN1, SEC24D, ANXA2, GTF2F1, METTL2A, EIF5A2, ARRDC3, LDLRAD3, BCL2L11, CHPT1, PDE3B, GLG1, DGKE, BLTP2, ABTB3, R3HDM4, CTTN, PAK1, GM2A, RCHY1, C12orf57, MYDGF, LGR6, PLCXD2, ZNF350, PAQR8, SPIRE1, ACVR2A, PCSK7, KIAA0930, KIF2A, ATP2B1, VAPA, SNRNP200, MED23, GON4L, HBG1, ZNF91, PTGS1, ANKRD13D, SPN, TNFSF8, PTPRA, TMEM88, TC2N, PPP1CB, USP15, TUBGCP4, FAXDC2, EP400, DMXL2, ATP8B2, FBRSL1, PTGDS, NOC2L, ZNF467, DUSP10, ZNF678, SPX, CDK9, DNAJB4, FRMD4B, SIRPB2, ZNF202, ZBTB21, SUMF1, GRHL1, NUCB2, PIGY, LACC1, PIK3CA, TFDP2, ATG16L1, RIOX2, RPRD1B, RAB11FIP1, AK9, WASF2, AIF1, ZFAND6, TNS1, PHC3, SLC25A23, USO1, TBL1X, ZEB1, RDH13, JAM3, GDPD1, EID2B, RPS15A, KNOP1, HIPK1, RAB2B, GPATCH8, ATG2B, MGST1, MRPS10, CD96, FADS1, SPTSSA, RBM17, UBXN4, P2RY12, EIF3B, ZDBF2, RNF213, RNASEH2B, ERAP2, ZCCHC24, OTUD4, PXK, TMEM168, NAP1L4, FARSB, ARGLU1, KLHL36, PTPRE, ARHGAP8, SUPT16H, CMTM2, THEM4, PYHIN1, ANKRD37, MAP9, ELL2, GPRIN3, RPP30, RSKR, SHROOM1, ODF2L, SIK3, ZCCHC7, CYB5D1, RBL1, GOLGB1, COX18, ARID5B, CCAR1, ZNF146, XRCC6, CREBRF, HNRNPLL, DYNC1LI2, BOD1L1, KIF3A, BICD2, ZNF655, HACD2, RBM3, FAM43A, CNST, B4GALT1, TOM1L2, DOCK4, DLG5, SPTLC2, MRPL21, HEATR1, TDG, SLC39A6, MALSU1, HAUS1, MTRFR, PLEK, NAGA, TBC1D32, PTEN, HNRNPC, ARHGEF10, PGA3, SMDT1, KCTD15, PALM2AKAP2, FGFR1OP2, CFLAR, NFKBID, UTP25, GNAQ, TGOLN2, OLIG1, RGCC, SIN3B, PAOX, CWC25, RBL2, CHST13, TASOR2, SERPINB6, MTMR1, GPANK1, RALGAPA1, RRN3, REPS1, RRP15, POLR1H, PRICKLE1, SIGLEC10, GRB2, AP5S1, OCIAD2, RBMS1, RBM12B, TRD, RBP7, CYLD, BOLA3, GDAP1, HNRNPR, METTL21A, TRMT6, GPATCH2L, WDR36, GDF11, TOX4, USP32, CHD4, TREML1, CHAF1A, GCNT2, NDUFS1, DNAJC1, SLC26A6, BUB3, ZNF777, NEDD1, LARP7, PPP2R2A, PTBP2, DYNC1H1, HBE1, SMAD5, SYTL3, NAPRT, PLA2G12A, PSME4, ANGEL2, CDC42EP4, ZNF550, RBM48, PDLIM5, FITM2, ATG7, THOC2, HIVEP2, CYP51A1, RBM4, PDXDC1, SULT1A1, CWC27, NDUFA11, ZFC3H1, PDCD6, STT3B, EID2, MIEF1, SCML4, NOG, U2SURP, ATP23, UHMK1, ZNF207, GRAMD2B, CACNA1I, SRSF3, ZNF117, PRKAG2, ZNF682, PGK1, ZNF652, PITPNC1, PGPEP1, ATF7IP, ETV3, EML4, MMP8, MSRB3, ARL11, SLAIN2, LMNA, PAG1, KDM7A, SPATS2, PMEPA1, ZNF23, ZSWIM7, UBE2G2, PLEKHG2, DENND1B, LGALSL, SYNJ1, EIF4E3, IL15, NID1, RBM14, BRD2, JAK2, RASSF4, ZC3H15, ACSL3, DNAJC27, SAP30L, GPR27, ABRAXAS1, ZNF641, PHLDB2, MARCKS, MRPS5, EPSTI1, GNB1, STAMBPL1, CD44, RSBN1, THAP11, ATP6V1H, NEMF, HSP90AB1, PPBP, CEP104, RRM1, LRRC8A, LNPEP, CSNK1G1, SRSF10, ANKDD1A, SON, SH3BP2, TCAF1, ABHD2, CNOT6L, HNRNPUL2, ARMCX3, HAVCR2, HMGXB3, YPEL2, ACTR2, KDELR2, CAPN3, C1orf162, PAN3, QKI, HBA1, LSM14B, HMGB1, RAD21, TSTD1, PRKRA, CSNK2B, THRAP3, EPRS1, SRSF8, CLEC2B, POGK, SIRAL2, MTNAP1, ARL5B, TAGAP, RABL6, ZNF268, KDM4B, SPOCD1, NOP56, MED17, CPPED1, FAM153A, UAP1L1, MAVS, TTC7B, DHX36, SP100, MXD1, PEAR1, NGDN, ZNF789, HOOK1, NUDCD1, ARID4A, ELOA, SLCO3A1

Column: 13075_2015_590_MOESM5_ESM.xlsx-GO_immune_respones-Gene_symbol
Genes (118): SEC31A, CMTM7, PTPRC, TNFSF8, C1QBP, PTPN22, AP2B1, RALBP1, CD47, LNPEP, PTEN, PSMD7, MAVS, CDKN1C, SOCS3, TRIM11, ITGB2, FASN, PRKRA, SP100, DUSP10, ERAP2, CD3D, CD7, TCF12, SOCS1, CD24, KRAS, MYDGF, TNFRSF4, TRIM33, LST1, FYB1, TXNIP, CLEC7A, NCAM1, SYK, LILRB1, CD44, PXK, CAPZA1, PCBP2, NDST1, DICER1, CALR, PTGS2, ADAM10, TREML1, HSP90AB1, MEF2A, SYNJ1, SAMHD1, IFNAR1, PKN2, HLA-F, AP1G1, PSMD5, PRKCB, CMTM2, HIPK2, CREB1, NLRP12, CUL3, IVNS1ABP, PDE5A, JAK2, SEC24D, NOG, ZEB1, PAK2, ELF1, ARRB1, SPN, MGST1, CD96, IL15, ZC3H15, INSR, MAPK1, PSME4, OAS3, SMAD5, AP3D1, PRDX2, CERT1, MAPK8, ACKR3, CREBZF, ADAM17, ATP6V1H, FAS, CD55, RPS15A, HLA-DPA1, PELI1, GTF2F1, SLC11A1, CNPY3, LIAS, PPBP, REPS1, ERAP1, HFE, RPS6KB1, APOBEC3F, TRIM25, CXCL5, IGF1R, AIF1, JAM3, PGAP1, NLRC5, RAB11FIP3, RGS1, MMP28, ZAP70, NFKBID, HLA-DQA1

Column: 13075_2015_590_MOESM6_ESM.xlsx-GO_T_cell_respones-Gene_symbol
Genes (40): TNFRSF4, SPN, SOX4, SLC11A1, PDE5A, PIK3CA, JMJD6, ZAP70, PTPN22, ADAM10, CD24, ELF1, FKBP1A, HLA-DQA1, FYB1, MAPK1, VEGFA, PAK1, CD47, PRDX2, GRB2, CD3D, TOX4, CD7, IFRD1, TRAT1, PTEN, BCL2L11, MYDGF, PAG1, BCL11B, PIK3R1, PTPRC, CLEC7A, HLA-DPA1, PKN2, IL15, GNL1, PAK2, ADAM17

Column: 13075_2015_590_MOESM10_ESM.xls-Gene-gene_network_analysis-Gene_symbol
Genes (104): COL1A1, PSMD7, SMCHD1, FUBP1, IFI16, ZNF292, CD44, PPARD, HNRNPA3, SOCS1, RBM17, MED1, MAPK8, PTPRC, HSP90AB1, CTTN, CCDC82, PDK1, KLF9, ILF3, PRPF6, SIN3B, EIF4G1, RBM4, MAPK1, DIDO1, ROCK1, PNN, PIK3CA, HNRNPD, M6PR, GNAQ, NOLC1, SF3B6, VHL, IQGAP1, HNRNPA2B1, ARHGEF7, LUC7L2, SMURF1, ITGB2, HSPH1, PAK1, PIK3R1, UBR5, EIF3B, HSP90AA1, FASN, RSBN1, ANAPC5, NOG, THRAP3, ZEB1, DYNC1LI2, VIM, ZAP70, ASAP1, SH3BP2, OFD1, CSTF3, SMAD5, PTEN, BRD2, SYK, HNRNPR, CHAF1A, CBL, TRIM33, SOCS3, PABPN1, JAK2, FAM91A1, CSNK2A1, ZNF644, PABPC1, IGF1R, PACSIN1, ATXN1, TLE1, HNRNPH1, RPS6KB1, TNPO1, BCLAF1, AHNAK, HSP90B1, SPEN, MAP3K2, PAG1, HIPK2, DHX9, IFNAR1, SMARCAD1, TPR, PKN2, PRKAA1, CBX5, CSNK2B, ANXA2, C1QBP, ZNF326, PAK2, PRKCB, NR4A2, INSR

Column: 13075_2015_590_MOESM9_ESM.xlsx-GO_Wnt_signaling-Gene_symbol
Genes (23): PTEN, YY1AP1, KLF9, SKI, UBR5, CSNK2A1, SLC25A23, CSNK2B, CUL3, WLS, CD44, STK4, CBL, COL1A1, NOG, CD24, TLE1, PRICKLE1, SOX4, TNIK, TBL1X, CSNK1G1, BRD7

Column: 13075_2015_590_MOESM8_ESM.xlsx-GO__kinase-Gene_symbol
Genes (89): VAPA, PRKAG2, CCNL1, PGK1, MAP3K4, CD44, IL15, PAK1, TNFRSF4, PRKACB, PRKAA1, PTEN, PIP4K2A, MEF2A, JAK2, CFLAR, CDKN1C, RBL1, KIDINS220, ATXN1, TTBK2, HIPK2, CLK1, PRDX2, RBM4, SOCS1, UFL1, SS18, FKBP1A, ZFP91, IFNAR1, PLEK, SPAG9, PEBP1, RBL2, CBL, WNK1, INSR, CREB1, TIFA, MAPK8, MAVS, GNAQ, NLRP12, MAP3K20, PKN2, NDST1, RPS6KB1, NLRC5, FYB1, TOP1, NFKBID, UBR1, SYK, ARRB1, NR4A3, PIK3R1, PTPRC, SOCS3, EEF1D, CD7, ZAP70, ARHGAP8, PRKACA, TNIK, MAP3K2, ZNF292, GRB2, KRAS, PRKCB, TNFRSF10A, RAP2A, PIK3CA, WLS, CD24, PAK2, DUSP10, PELI1, MINK1, IGF1R, MAP4K4, TRAT1, VEGFA, CCND2, SLC11A1, HACD3, PCID2, MAPK1, STK4

Column: 13075_2015_590_MOESM4_ESM.xlsx-Down-regulated_DE_genes-Gene_symbol
Genes (608): ERO1B, CBX5, LDAH, MYSM1, IL11RA, CNOT2, ZC3H11A, AP1G1, SRSF2, CHD2, ARFGEF2, CXCL5, RICTOR, PCYOX1, TK2, PNISR, PGAP1, ST3GAL1, LYRM4, MAN2A1, ATAD2, TNRC6A, KLHL5, HNRNPH1, ZNF292, HDDC3, YBEY, UTP23, GPCPD1, CCDC50, LYAR, UHRF2, BCLAF3, CFAP44, STAG1, SP110, NCOA3, FAR1, DIP2A, NDUFB4, OSBPL3, ORMDL3, ADAM10, ALPK1, MZT2A, KLF7, DHX9, ZNF451, TGIF1, CACUL1, PFDN6, LMNB2, VPS13B, DENND4A, RAB21, ANKRD13C, SAPCD1, ATP2A2, TMEM218, ADAT2, SUN2, MZT2B, SLX4IP, PHF10, UBA6, MACO1, RIF1, LPP, VIM, PPIL4, RETREG3, CAST, NIPAL3, DST, HLA-F, VPS13A, SOX4, PDE4B, GSAP, KLHL24, FEM1C, DCAF7, CPSF2, APOOL, CEP120, HERC3, SOS2, HLA-DQA1, ZNF106, CERT1, HTATSF1, WASL, AKAP13, FNIP1, PWP1, TNRC6B, ATG2A, YTHDC2, ZNF830, MGA, KMT2A, GEN1, HMGCS1, ENSA, NSD3, REV3L, DOCK11, ASXL1, RPRD1A, RORA, JMJD1C, CLK4, ZNF383, CCNI, ZNF10, IFI44, COX17, ATF6, TFAM, PHB1, NRDC, TCF12, KIZ, REV1, HAUS6, KLF12, ASCC3, TTC3, SAMD4B, PSMD7, BTBD7, USP36, RAB3GAP2, RFLNB, TAF9B, DCUN1D1, XRN1, NR4A3, ZNF331, GGA1, DNAJA4, ADHFE1, AGO2, CCDC186, RC3H2, TNPO1, FNBP1, TMEM43, EXOC3, ZNF638, TAF10, CHD1, SOCS3, MAP3K2, RANBP2, UNKL, FAM91A1, PCYT1A, WDR48, DNPH1, SELENOO, TMEM50B, FKBP11, BPTF, EEF1D, PEBP1, CALM1, BCLAF1, EME2, DNTTIP1, MED14, PIK3C2A, SAMD9L, PPP2R5E, DDX42, LSM10, CCDC82, CASP4, KLHDC3, BRD10, FBXO45, TTC5, GSPT1, USP1, KAT6A, ERC1, PGS1, FEZ2, ZNF609, ZMYM6, TMEM250, PACSIN1, IFT25, PABPN1, DICER1, TRAPPC5, CEP95, NBEAL2, NLRC5, PCNX1, ZC3H7A, ZNF224, TMEM129, HIC2, ZNF644, CREB1, PTP4A1, ACOX1, MDH2, SPEN, FAS, DDI2, TMEM41B, PCGF5, MOB3C, SEPSECS, ZMAT3, MCTP2, RPL5, RAP2A, SF3B1, DCAF5, SRSF1, TTC7A, METTL16, TNIK, KRAS, SLC25A36, HNRNPDL, ARIH1, PPA2, MYCBP, NPIPB15, FUS, KMT2E, PNPLA4, AREG, TTC17, CENATAC, TSC22D1, PDCD4, IFRD1, MLLT10, C6orf89, UGP2, SART3, HNRNPA1, TRAPPC10, INTS10, ANP32A, RAB12, TSPAN14, CDC5L, SLC8A1, PSMD5, PNRC2, KRIT1, ZNF614, MAP3K4, SGO2, PNN, C6orf62, FYRD1, ALG9, KRCC1, CEP57, RPUSD2, CLEC2D, NBPF10, PRKAB2, ANKRD17, DNAJC3, PPWD1, SLC38A1, MFHAS1, LMO7, KLHL22, RGPD4, CPM, RPAIN, CLIP4, HIKESHI, PPM1B, MRPS31, SLC9A8, MYEF2, NAP1L1, MASTL, ZNF875, CTRL, LONRF3, OFD1, CSNK1A1, GRSF1, LYSMD3, ZDHHC1, RSF1, CELF6, AKAP19, OSBP, PPP2R3C, PCMTD1, ZFP91, MRPL43, PTPMT1, POU2F1, KHNYN, KIF16B, CCDC14, TOMM5, TAF1B, IL6ST, FKBP1A, SLC7A6OS, PDE8A, PAFAH1B1, SEC31A, EIF3A, CISD3, PTPN4, PHIP, ZNF529, ZMAT1, RAB11FIP3, TRIM52, DHFR, FUBP1, FNBP4, HACD3, ASAP1, NUP160, DDAH2, ZNF512B, STK4, NR2C2, XXYLT1, RNASEH1, TMEM165, AFF4, ALDH6A1, PHTF1, NR4A2, TCF20, AHCYL1, ARHGEF7, UQCC3, KLHL28, NUP58, ZKSCAN1, SDHAF4, INO80D, SNX5, GCNA, BBX, SS18, TBC1D23, AHCTF1, SCAF4, NAAA, OGA, STYX, MDN1, TMEM259, CLASP2, UGCG, NDUFB8, PELI1, ANAPC4, GOLGA8A, FASN, PHF20L1, SMCHD1, FAM76B, PLPBP, ARMC8, DNAH1, MAPK8, MBD4, NMT1, IFI16, ZNF326, MED6, GRPEL1, BTG2, APOBEC3F, SLFN11, SLC6A16, ZUP1, CCNL1, AKAP9, AGFG1, YARS1, SF3B6, ARID2, YTHDF3, OSBPL11, EIF4A2, MICOS13, FBXL19, UBR1, SMC3, UBXN7, HDLBP, ZYG11B, HECTD4, FYB1, RFX7, TMF1, FUBP3, COIL, LYRM7, TRIM33, ZAP70, HNRNPA3, RAB40C, ABCA5, PLEKHA2, PPM1J, EZR, RBM8A, RBM26, PCID2, STAC3, TMEM242, SPTBN1, GORAB, CHD6, DFFA, AMY2B, BRD1, CALR, TPP1, TRIM25, DNAJC2, HSP90AA1, TNRC6C, EXOSC6, SUPV3L1, CHMP4B, RPL37A, USP47, BRI3BP, PTPN22, CLTA, FRYL, LUC7L2, PKP4, SRSF4, NAA25, WDFY1, CSNK2A1, PRKACA, LARP1B, MSL1, HNRNPD, ANKRD12, CUL3, MATR3, SKI, NASP, SDHC, ZC3H18, ARHGAP19, MED1, PHF1, M6PR, GBP5, GXYLT1, EPG5, PABPC1, ZNF83, PRDM2, PPARD, PRPS2, USP24, TIAL1, ANAPC16, PALLD, EPM2AIP1, DDX50, ZNF567, DDHD1, HM13, NDUFAF5, NDUFAF2, ARSK, TET2, RHOQ, NAF1, RIMKLB, CEP350, TRA2A, ANKRD10, RCOR3, TYW5, RPS6KB1, OSBPL8, NPIPB3, JAK1, DLG1, DBR1, GIMAP1, C1QBP, RAB11FIP4, SAMHD1, TRIM59, PCNP, TNFRSF10A, SLFN13, ENTPD4, WAC, ORMDL1, CLK1, USP16, PEX26, ARFGEF1, SMARCC1, SREK1, CXorf65, ZNF275, ATL2, CACHD1, EOLA2, PHF3, MYBL1, SMAP2, UBR5, MEAF6, TCF7L2, WDR75, TXNIP, SPAG9, ATP11B, TTBK2, WBP1L, ARMH1, MSL3, NUMA1, PARP15, ANKRD11, ATOSA, FBXO9, RNASEH2C, ZNF75A, RESF1, DCAF8, TAF3, G2E3, ANKRD28, ZNF800, DDX24, SLC35A3, LUC7L, CCND2, LIAS, CIRBP, GBP4, FBXO3, LCOR, GPALPP1, PKN2, FBXO32, PPM1F, SLC11A2, H2BC5, CCT5, NRDE2, HECTD1, HERC4, ZMYM2, DNAJC30, CEP164, PRMT9, ZFP36L2, PRKAA1, TMEM181, PATL2, RBM25, AGO1, TMEM39A, HFE, UFL1, ATG10, FOSL2, KLF9, ERMN, TRAK2, SGSM2, GNL1, SMURF1, CD47, MATCAP1, THUMPD3, MCOLN2, ANO9, GATD1, QSER1, SMIM8, RPS16, CAAP1, PIK3R1, ESF1, ATAD2B, GOPC, NDST1, WDR33, MECP2, ZNF337

Column: 13075_2015_590_MOESM7_ESM.xlsx-GO__apoptosis-Gene_symbol
Genes (111): CREB1, SOS2, BTG2, CCAR1, VEGFA, CUL3, BCL11B, PEAR1, PSMD7, PHB1, PRF1, IGF1R, TXNIP, TIAL1, BCL2L11, FOXO3, PRKRA, DFFA, HSP90B1, PTGS2, PRDX2, PTEN, JMY, RHOB, NMT1, PDCD6, PLEKHG2, STK4, ZNF644, ITGB2, PHIP, SORT1, NR4A2, PAK1, PRKAA1, IFNAR1, PPARD, DDX42, MAPK1, BCLAF1, XIAP, CASP4, PSMD5, ACKR3, DDAH2, TAF9B, GCLM, RPS6KB1, AIF1, OCLN, FAS, PKN2, ROCK1, ZMAT3, YARS1, ATG7, CUL4A, SOCS3, PIK3R1, DNASE1, PIK3CA, TNFRSF4, MAPK8, NDUFS1, CTSB, PPM1F, APPL1, SOX4, TNFRSF10A, ARHGEF7, IFI16, JAK2, SUPV3L1, TSC22D1, HIP1, MAP3K20, NR4A3, CYCS, PAK2, JMJD6, CFLAR, CD44, VHL, FASN, PSME4, SKI, CALR, PDE5A, PCID2, MEF2A, CBL, DIDO1, FXR1, VIM, DICER1, PRKCB, MBD4, SON, USP47, SPN, LMNA, TNFSF8, CD24, RAD21, DLG5, ADAM17, DYRK2, HIPK2, OPA1, YY1AP1, PDCD5

Column: 13075_2015_590_MOESM11_ESM.xls-Pathway_network_analysis-Gene_symbol
Genes (85): RBL1, VEGFA, EGFR, RBL2, PLCG1, RPS6KB1, STAT1, KRAS, FAM91A1, CASP3, ROCK1, PLA2G2D, CCDC82, ZAP70, MAPK1, PRKAA1, CSF2RB, STK4, JUN, CDK4, LAT, PTPN11, RHOA, MAP3K2, XCR1, PAK1, SMAD2, RASSF1, AKT1, SOCS3, PIK3CA, CSNK2B, PIK3CG, GRB2, RRAS2, IRS1, ELK1, TRIM33, IFNG, PDK1, CASP7, JAK2, ZEB1, TNF, CXCR1, IL2RG, RAC1, ZNF644, PRKCA, PAK2, MAP2K4, PLA2G12A, XIAP, MAPK8, CSNK2A1, PIP5K1C, CBL, RASGRP1, NOG, KLF9, ERBB2, MAP2K7, ARRB1, LCP2, IL3RA, PDPK1, SOS1, PRKACB, ZNF292, TNFSF10, PIK3R1, PPARD, PRKCZ, INSR, CX3CR1, MAP2K1, FOS, PRKACA, PLCB1, MRAS, SOCS1, IFNAR1, MYC, PRKCB, HNRNPA3

Column: 13075_2015_590_MOESM2_ESM.docx-0-No_Gene_Forward_primer_Reverse_primer_Product_symbol_length_1
Genes (21): CSNK2B, PRKCB, IFNAR1, ZEB1, RPS6KB1, HNRNPA3, PPARD, ZNF292, ZNF644, MAP3K2, PIK3R1, ROCK1, NOG, PIK3CA, SOCS3, CBL, CCDC82, KLF9, ZAP70, TRIM33, PRKAA1
